Paper: PMC10938838
Source: Rummagene, which extracts columns of genes from supplementary tables. Genes are given as human symbols even where the study used another organism, and not in the table's order.

Column: 13048_2024_Article_1384.nxml-Table_2-Gene
Genes (12): SPON1 SPP1 RGS1 PCDHB2 EPHX4 SLC4A11 VTCN1 MEOX1 TUBA4B TMPRSS4 RUNX3 MUC16

Column: 13048_2024_1384_MOESM1_ESM.xlsx-DEG_146samples-gene
Genes (572): SOX15 CYBB TMPRSS4 LIN28B TMEM255A TNFRSF11B HAVCR2 MATK SLC37A2 TRAF3IP3 LRP1B SHH C3 DEFB124 CLEC2B IGFL1 MILR1 TRAT1 ZNF683 TMEM213 ACKR2 LOC102724971 ISM1 LRRC26 CD2 PDGFRA CD244 LSAMP TFEC IL10RA C1QB LST1 FYB1 CCDC190 GSTA1 GALNT15 RGS1 SECTM1 KCNJ4 LY9 CTLA4 LILRA2 MNDA ITGAL PPP1R1A GRM7 PRRX1 SLC38A3 KLHDC7A CD3E CALB1 CBX2 SELPLG SAA2 CD300E TLL1 ADAMDEC1 APOL3 CADM2 TNFSF14 NTNG1 COL2A1 KLHL6 LYZ CCN4 CHRND CD53 COXFA4L2 CCR1 SAMD11 LRRC52 SPOCD1 ASCL5 PCDH8 CAPN13 SHOX2 TMEM176A HPN PRSS56 PNMA3 PIP5K1B TBX21 CIMAP1B FOXS1 SVEP1 TMEM273 GNGT1 TBX2 FOLR2 DCN RGS7BP MS4A6A FILIP1 CLDN6 CD3G AIM2 GIPR CH25H DACH1 CCKBR CD36 VWA5B1 EVI2A SHANK1 TRIM15 CD180 LILRB2 POSTN NKAIN1 NOS1 SLC9A9 CYTL1 CD7 RTL3 MDGA2 ITGA11 IL12RB1 DDC ADAMTSL5 HAS1 OLR1 GBP5 MSC RNASE6 CYP1A1 IL18RAP SCGB1D4 RUNX3 GRB14 INHBA CLDN19 ANXA8L1 IL18 MS4A14 CWH43 TREM1 FCN1 C5AR1 SPON1 CNMD CABP7 IL7R TNFSF13B VGLL3 BCL2A1 TMC1 C3orf80 NFAM1 SIT1 FCER1G SIGLEC14 FGF19 SASH3 NTM SIRPG PRF1 GPR183 FCGR3A ATP1B2 MUC16 SOX11 GRAP2 NCF1 OGN VSTM2B FCGR2A SAMSN1 COX7B2 ALOX5 LOC102723407 KIRREL3 RENBP ALOX5AP SLCO1A2 CCR2 MYH6 ITM2C PLN CPNE6 ZNF423 BTK HK3 MYH7 DPT SERPINA1 CYYR1 CSF1R OSM ZDHHC11B TBX20 TMEM52B SAA2-SAA4 EBI3 NEGR1 KLRB1 NXF3 GAPT SYCP2L ELOVL2 ARHGAP9 DPYD TAGAP GSC GFPT2 NMNAT2 CDK5R2 VSIG4 VCAN ZNF750 ANXA8 TMEM221 GPR34 PTGFR NCF2 CD86 GZMA MS4A7 HMOX1 STEAP4 DACH2 HLA-DMB MCTP1 ARHGAP15 ZFHX4 GPX3 TMEM150B CD52 PPP1R1C GLP1R GAL3ST1 SLC35F3 CLEC4E STYXL2 GPR84 CD96 MT3 PRDM8 PTGIS GALR2 IL16 IL2RB HPSE2 ATP2B3 GZMH PNMT PTGER3 JCHAIN COLEC11 PLPPR1 SIGLEC8 DNAJC5B FAP IL12A ADGRE1 RCOR2 VAV1 ZNF729 INMT CCL18 PLEKHB1 LOX COL6A5 CASP1 TUBA4B ZSCAN10 KCNE4 HTR7 PCDHB2 KLHL38 GREM2 ADH1B IL6 ADGRE2 SLAMF8 KCNH2 SLC39A5 CST1 LY86 CAMKV DPEP2 SPI1 MSI1 PTPN22 CELF5 EFEMP1 PLCB4 LRRC25 SERPINF1 FAXC PDCD1LG2 SP5 ACSS3 BOLL SDS MASP1 C1QC CCR4 HMSD PRDM6 PLA2G2A SLCO1B3 CSF2RB TRIM29 CYP26B1 SLCO2B1 GPR171 LILRB1 CYTH4 CST7 LDLR DPYSL5 CR1 GPR65 LRRC9 ZDHHC22 SPMIP5 IL21R KAZALD1 HS3ST2 LCP2 FNDC1 MAGEA4 SELP CRB1 CD209 HLA-DQA1 NRGN SFRP2 IGFL2 DAPP1 MMP19 IGLL5 ITGB2 FDCSP PIWIL1 SIGLEC1 CCL21 MYT1 DOK2 APOBEC4 EPHX4 SIRPB1 CCL19 FGR PODNL1 GZMB TRIM71 NNMT GPNMB PRG4 SRSF12 EMID1 PLA2G2D THBS2 FPR2 SIGLEC9 OSCAR PARP15 CD300LF DHRS9 CYP17A1 NPY2R SLA TUBB2B GFRA3 FN1 TMIGD3 EVI2B SFRP4 MSR1 CYP8B1 APOC1 CD70 TMEM72 NCKAP1L LRRC15 C2orf72 SLC15A3 CD84 HLA-DPB1 PYHIN1 FGF17 FIBIN TTC9 RGS18 LILRA6 ENPP3 TWIST1 SNX20 CLEC10A OMD ALB REEP6 CSF2RA SRGN CDR2L FCGR1A DOCK2 MS4A4A SLC7A3 CAPN9 PRKG2 MCEMP1 TMC8 TREM2 VWA2 TOX3 MPEG1 LY96 CD8A ADAMTS15 UBB JAML AOAH NCOR2 FOXP2 RXRG TLR7 HLA-DPA1 HTR3A SAA1 LAIR1 CLEC12A VIL1 IGDCC3 TLR8 TYMP FMO2 PTGDR GAB3 FAM110C FGF10 GGTA1 SLC28A2 CFH DDX25 KIF26B GFAP LAPTM5 WDFY4 CXCR6 CLEC7A EOMES TNFSF8 PTPRC FPR3 MRO CD48 NXNL1 STX11 CD163 AIF1 PNMA5 RBPJL IL10 GDF5 ACKR1 GZMM FCGR2C ICAM5 MATN4 VSTM1 CD33 COL6A6 KCP ATP6V1B1 WAS NRAP KREMEN2 SIGLEC10 TNFSF9 SIRPB2 TIMD4 INSYN1 GZMK PPP1R1B CECR2 VTCN1 IL2RG CRYAB CFD TIGIT FCGR2B MRC1 FGF7 SFMBT2 PLEK SCN5A FAM180A ITGAM XCR1 ADCY8 HLA-DQA2 CD3D GAP43 LILRA5 BIN2 SYT9 CCL4 UPP1 SLAMF1 GLYATL1 ADGRF4 COL8A1 CXCL9 NKG7 FCGR3B CD37 SLAMF6 CXCR2 TLR4 CASQ1 TYROBP SLAMF7 C3AR1 DTHD1 HOXB7 ITK VAV3 SLC6A11 MEOX1 CXCL17 DBNDD1 P2RY10 FPR1 CCNP SYT7 NOTUM IL2RA BHLHE22 ABCA6 COL16A1 MMRN1 ADRB3 NTN3 CHRNA4 TDRD9 AQP12B MROH2A C16orf54 SLC1A2 FAM20A COLEC12 ICAM1 LILRB4 SLC4A11 LGSN GPR141 CD14 HAPLN2 APBB1IP LUM CCL5 VENTX CXCR3 SIGLEC7 THEMIS C1QA CCR5 CTSS CST4 TUBB3 PAX3 CDHR1 SH2D1A MRLN TMEM176B NR4A3 CCL11 LSP1 SPP1 TRHDE

Column: 13048_2024_1384_MOESM2_ESM.xlsx-工作表_1_-_selddeg-seldeg
Genes (869): NXF3 ADH1C PID1 C16orf54 MEGF6 ENKD1 SLC46A3 ABCA6 PLEKHA7 HACD1 PRXL2A PLCL1 ANXA3 MEDAG CHST15 PIP5K1B GGTA1 GALNT9 TLE4 SIGLEC11 ZMAT1 PTGER4 LYVE1 IL18R1 TGFB2 SQOR PDLIM3 GASK1B EDNRA USO1 ZSWIM5 HOXD10 SFRP4 SERPIND1 DAAM1 CCBE1 DCN DAB2 PKHD1L1 KDR RAB11FIP3 PARM1 CLEC10A PTPRN2 C1R ZNF23 APH1B RAB8B EMILIN1 ANKRD36B TIMP2 OLFML1 GPM6A GSTM5 ILDR2 RHOBTB1 HSD17B2 LIPA CELF6 STX2 NDN ABCA8 WNT2B BDH2 IFI16 GLI3 TPM1 SLC17A5 L3HYPDH CCDC68 ROR2 ALDH1A3 C3 KLF9 DLG2 ROR1 AVPI1 PCSK5 CCNDBP1 AQP1 CLMP RARRES2 SESN1 GADL1 PLEKHH2 EMB EBLN2 PLIN2 PITPNC1 GAS1 MEF2C MCOLN2 LRP2 BBS2 PCDHB16 HLF SLC40A1 HOXD9 TIMP1 DENND4A POLR3GL FAM13B ANG CORO2B BORCS7 SERTM1 DENND5B SEMA5A PLCE1 RADX HSD17B11 CARNS1 ARMCX5-GPRASP2 IGFBP4 EPB42 LHX2 NPNT KAT2B PRKACB BBS12 SMAD9 HSPB2 ZNF697 TNFAIP8 SLC39A8 SMARCA2 N4BP2L2 SH3RF2 SLITRK5 DSC3 BICDL1 ABHD12B SLC41A2 TSPAN5 SELL RBM6 ANXA5 GEMIN8 FBXO8 CBR4 FRY HBB TSPAN8 SERPINB9 CYP2B6 CFHR2 DSCAML1 C8orf88 SFRP1 FCN1 DOCK4 ABCB1 HEG1 P2RX7 NAP1L2 TIMD4 CELF2 DPYSL2 MYRF ZFP36 COLEC12 TRIM22 SLIT2 KLF10 PLXNA4 BICC1 RHOBTB3 RUNX1T1 REV3L C3orf70 PRKAR2B CYP27A1 CHKB CAV1 EMP3 FGF1 GHR TLR2 HBD YPEL4 PCDH17 ANXA9 EFHC1 CFH AMDHD1 ARHGEF6 BBS4 SMOC2 MCOLN3 MPDZ STAMBPL1 ADGRD1 PCDHGA4 CYS1 SGCG RAC2 AGTR1 B3GALT2 SPARCL1 CSDC2 TRIM34 SORBS2 RNF146 TRIM6 CD302 GCNT1 TMEM255A CALD1 STXBP1 HHIP ZNF652 NAP1L5 DPYD CHN2 RASSF3 SCN1B CTSO FGF2 NFASC PDGFD LRRC2 RAB31 ADCY9 DIXDC1 MAOA RAET1E RSPO1 ECRG4 CHRDL1 PDPN SNX7 NSUN6 SBSPON FYCO1 CYBRD1 FAM89A CTNNAL1 PGR PRKD1 SLC2A5 TMEM163 SULF2 SULT1A1 ZDHHC2 PLCL2 JAM3 SCG5 LAMB1 GIPC2 C1S PEX5L MTUS1 SYNE1 F13A1 DIRAS3 FAM13C PRDM5 TFPI2 SOX6 GCA NANOG RGS5 RARRES1 CYB5R4 SNAI2 ANXA8 RGS4 ZBTB20 PDE8B ADRB2 FCGR3B MGARP CEMIP2 GABRG1 RGS2 CBX7 PAQR7 CFD SCML1 CYP3A5 HSPB3 NT5E NUMB MBNL3 PSD3 NCR3LG1 SEL1L2 ARX PROCR FZD7 TMEM98 KPNA5 LONRF2 MST1 C3AR1 DOCK10 ARHGAP44 FKBP5 BNC1 NR3C2 BMP2 PLA2G4A LOC102724250 RNASEL STK32B PCED1B TCF4 SLC4A4 ACAA2 MTMR11 IQGAP2 PABPC5 ATP8B2 IGSF11 CALB2 PTGDR RASSF8 SIRPA ALKAL2 CMYA5 GBGT1 BEX5 ADH1B PTPRE EIF1 CAPN3 ATP6V1B2 SLC60A1 DPYS INTS6L DTWD1 MAN1A1 RUBCNL CLEC4M FOXL2 SLC16A7 CYP3A7-CYP3A51P EFNA5 ABCA5 NLGN1 GSAP DMD SLC31A2 OGFRL1 SCTR TBC1D2B MICU3 CASP1 NELL2 TACC1 ACP3 ACAD11 ATXN1 PWWP3B PBX3 CPB1 OMD TAFA2 GFRA1 KLF2 FGF13 PHLDB2 ARHGAP18 DRAM1 CAVIN1 VCAM1 PLA2G2A RUFY3 CCND2 SPOCK1 RAPGEF4 ALDH1A1 GATM NBL1 VGLL3 METTL25 SNCAIP UBL3 ATP7B MEOX2 IFNGR1 BCO2 LGALS2 PTPRZ1 DIPK1A CDON SYNPO2 CFL2 KCNK6 GALC GNG11 COL21A1 PAPPA DAPK1 PTHLH NHERF1 DNAJB4 TNFSF13B FBXL7 RNF128 CLDN15 ZNF211 HNMT TMEM150C GATA6 SOCS2 AKAP11 GATA5 PNRC1 CXCL6 RBPMS PPM1E NFKB1 OSR1 CAV2 ANAPC4 FAS FAM20A MAMDC4 HSPA2 LEPR ME1 PRICKLE2 FLNC ZNF385B ZEB2 INMT RUNDC3B SYT4 ALDH1A2 COL8A1 CGNL1 GCOM1 GSDME DLK1 TCTN1 POLI CGN CDH11 PDK4 IGFBP5 SLC30A4 ATOH1 BMAL1 MAP3K8 ETNPPL PTGIS CNTN1 ID3 REEP1 WSB1 EPS8 PDLIM5 SECISBP2 IL18 PRKAR1A BAMBI TLL1 NRK PPP1R12B CDC14A TMX4 TLE2 GNAI1 FEZ2 VIM FGF9 TMEM8B ARHGAP28 CACNB2 MAPRE2 DYNLRB2 ATP10D TMOD2 SMPDL3A TSC1 LPAR1 COL6A6 PRR9 NAV3 MGP HSD17B6 NR0B1 RAPH1 IFFO1 KCNT2 DPY19L2 GOLM1 KCNB1 FLRT2 NDNF GPRASP1 ENOX1 PMP22 SH3BP5 ARMCX1 RNASE2 G0S2 SVEP1 TBC1D4 ITGA1 KRTDAP RORB AFF1 MOSPD2 GOLGA8N PTPN13 KCNJ2 TPBG ITLN1 BEX1 ASTN1 TLCD2 RTN1 PRSS35 AASS ARRDC4 PAPSS2 SRGAP2 FBN1 DISP1 NKAIN2 DSE PLSCR4 COL14A1 RAB33A HOXA5 SPATA7 L3MBTL3 SGK1 ZBTB16 GNE NAP1L3 CRIM1 WNT16 ADCYAP1 SERPING1 KCNJ8 LATS2 TRPC1 SREK1 FDXR TCEAL2 MTURN TMT1A PGGT1B ITM2A ERC2 CIRBP ARHGEF10 TMEM200A PLK2 WNT5A UGP2 KLF4 C5 GLS DCLK1 IDNK CXCR2 SYNE2 DTNA UNC5D PLPP1 NR2F1 ANXA1 GIMAP2 HPSE TTC8 NPTX1 C1QTNF7 ELAVL2 CENATAC BIRC3 EMILIN2 ECM2 TFPI FAM221A ST3GAL5 FAM133A PDGFRA PLXDC2 FLRT3 HMCN1 NPY1R CFI CFAP221 NEFH MS4A4A TCEAL3 TSPAN4 CHGB PRG4 THG1L ANO5 SPOCK3 CCDC28A CORO6 LGALS8 LAMA2 LIX1L HS3ST1 LHX9 RAB38 DDR2 TLR1 HBG1 IL7 WNT4 NRXN3 IGFBP6 FYB2 BCL2 GPR34 CACNA2D1 CADPS2 EPB41L3 LSAMP CCDC80 LIMA1 LY96 CASP4 GNG12 GABARAPL1 TMEM176A PROS1 DCUN1D4 PDE4B SYT1 AQP9 NLGN4X TRA2A CD14 NAPEPLD MEIS2 ZFPM2 SELENOP RETREG1 GFPT2 GYPC ZNF573 FBXL5 DYNC2H1 PARVA IL15 SAT2 CLEC2B ZNF546 UPK3B MAF GNG2 C1RL STAR SPOCK2 HSDL2 ZDHHC14 SERPINB6 IRX5 PRR15 RBMS3 CNKSR2 PTGER3 CLDN22 LHFPL6 TNS2 LRRN4 TRIM61 HOXC6 FHL1 ISOC1 SCN3B IRF8 HPGDS CLK1 TCEAL7 THBD ZNF671 ABI3BP IGBP1 RGS18 PHACTR2 RIPOR3 CHD9 MCC RNASE4 GAS7 HAS1 AKT3 WDR17 CNTN4 FER CA11 RYR2 CRYL1 PCOLCE2 AXL SNCA CPEB1 CNIH3 EPCIP CCDC89 KLK11 AMIGO2 SLC16A1 ATL1 S100PBP BCHE KLHDC1 LOC728392 SHISA3 SEMA3C GLIPR1 INPP1 GABRB1 INTU PKD2 DST FRAS1 GSTM3 ID2 S100A8 HBA1 CYSTM1 NXPH2 FTO CLDN11 ARHGAP25 PCDH9 IL6ST MYZAP COX7A1 CYP2U1 VSIR HTRA1 DPP10 C4BPA RAB27B CRISP2 PJA2 SLC25A27 NIBAN1 TMEM37 LYST MDFIC CREBL2 NALF1 ADGRA2 AADACL2 TDRD6 FAM153A NPHP3 FERMT1 ANKMY2 MARCO NBEA ANGPTL1 SLC16A4 CPE GREB1 AGBL2 ERCC5 GLT8D2 PGM5 SLC25A21 DHRS7 CPED1 CRYM RGS22 MAP3K5 CSGALNACT1 MAFK IGFBP1 DZIP3 COL4A6 SMPD3 MARCKS CLDN1 AADAC LXN PHLPP2 TCF21 BDKRB1 CSF2RB FABP4 KBTBD11 GPR137B TENT5A CMTM4 MAOB TMEM200B BST1 TRAPPC10 LRRN4CL TRAF5 TSPYL1 ZCCHC24 LAMA4 TXNIP FAXDC2 FKBP7 EOGT SDC2 ABCA9 CCDC69 SCN7A ID1 CYP39A1 SHOX2 PPM1K CNRIP1 BMP4 C7 KIFAP3 OGN PLA2R1 FKBP11 MCTP2 CAVIN2 TDRD10 FOXP1 SLC7A7 TCEAL1 AOX1 SIGLEC16 DOCK5 ANTXR2 C4A STK26 GET1 ABLIM3 ANKRD29 SMN1 TSHZ3 TVP23A PAPLN ETS2 NFKBIZ CAMK2D SYNE3 AMT LRFN5 UFSP2 ATF7IP2 ATRNL1 KITLG SATB1 PDE2A VSIG4 TDRP HSD11B1 IL1R1 MS4A7 CERK ADAMTS3 MNDA EFEMP1 DDB2 RIPOR2 CFC1 ECHDC2 ARHGAP6 WASF3 PEG3 CLIP4 EZR DOCK11 BNC2 VLDLR IRAK3

Column: 13048_2024_1384_MOESM2_ESM.xlsx-工作表_1_-_selddeg-Unnamed_4
Genes (925): ALG6 SS18L1 CKLF DNMT1 TOP2A ST14 CDK16 PLEKHG4B ELOVL1 ZMYM1 TCIM CCND1 PKM MTX2 H4C8 TLCD1 DNMT3B DNA2 PFN1 PIGW SLC34A2 INAVA RAB39B TOMM40 SAPCD2 CHCHD10 MYCL FAM117B LMNB2 FAM174B MCRIP2 BORA DIRAS2 SEC24C ZDHHC9 IGF2 CCDC6 PAIP1 H2AC8 PIK3R3 POLR2K EIF2S2 PYCR3 NCAPG2 LEMD1 HPRT1 KPNA2 ECT2 LRIG1 RFXANK TAGLN2 ATP5MC3 ATP6V1B1 MRPS17 PSENEN RAD51 FZD2 NCBP2AS2 POLE2 GSDMD POR CTCFL NR2F6 JAG2 MDK CCL20 PSMD2 RUNX3 XXYLT1 ARL4C CHKA GREM1 ZWILCH MIX23 RHNO1 VANGL1 PCDH19 LOC100129098 SCD NEK2 CX3CL1 PRSS2 SGPL1 RPP40 SKIL FRAT2 CDC7 HMGA1 COMMD5 ASF1B CFAP263 UBE2T FANCI H2AC17 TBCCD1 WDHD1 SASS6 C20orf204 STC2 LDHB HK1 TUBA1C PACSIN3 ASPM CEP76 NDC80 ACTL6A FBXO6 ESRP1 SYNE4 CENPN ZNF682 GPR19 POP7 MAGEF1 XK ATP5MC1 FKBPL AKAP19 AIRIM TES AGMAT XPR1 TNFAIP6 SMC4 TACSTD2 C12orf56 NXT1 CDKN2A GMPS PUF60 CARD9 TIMMDC1 AHCY TBCC E2F3 COMP S100A2 MYB MRGBP MYO10 TRIP13 MCM4 SYNDIG1 PIMREG MRPL34 NUDT19 LSG1 IFI27 EPHX4 IDH2 AUNIP TMEM68 GPR160 PPAT ZFP69B PSRC1 TUBG1 ELOVL6 IL4I1 SPINT2 KNTC1 PEG10 ATP5ME CELSR2 SDHA MB MELK GPR39 SLC25A33 PFKP DDRGK1 TFAP2C PAK1IP1 HYOU1 P3H4 ZNF623 NIF3L1 FASTK RAD54L MEOX1 POU2F3 SHARPIN ILF2 FOXJ1 KLHL14 SPP1 CEP72 MMP7 CTPS2 IL1RAP PRELID1 ATG101 MCM7 KIF23 ST3GAL6 BSPRY TEAD4 RAD51AP1 B3GALT6 ASRGL1 TSPAN15 METTL2A LAMA5 KIF22 GAS2L3 MCM3 RACGAP1 PFDN4 SNRNP25 MFAP2 TBC1D31 ECHS1 L1CAM CDCA5 NDUFB7 TRAIP KIF4A CKAP5 CEP55 HPDL CCT3 LYPD1 PLK4 DHTKD1 RNF44 PKN1 CLDN7 GALNT3 CCNE2 NCAPG DHRS11 ESRP2 ATP5F1B HSPBP1 S100A1 TNNI3 MAL2 KLHDC3 CCT5 GINS1 UBL4A DPH2 CIP2A ERCC6L NME1 TMTC1 KIF20A PREX2 SLC2A1 BPGM DCAF17 TTI1 LCN2 SEH1L GALNT6 TYW2 UQCRQ SQLE GRAMD2A RASAL1 PANK1 PRC1 PTX3 FUT8 NDUFA12 CLDN3 CHCHD7 SLC39A4 RAB10 GFUS ZMYND19 UBE2S MRPL3 TRMT10C DEFB1 NELFCD DYRK2 C1orf116 SUSD2 DDX39A RCC2 HLTF RPL39L NRAS LRRC8D UGT2B28 MRPL36 FANCG LAGE3 CD47 PAX8 COL9A1 CLDN4 RPAP3 SKA3 PCDHB2 HSPE1-MOB4 SUV39H2 PSME4 HES6 NAA38 EHHADH KRTCAP3 FOLR3 ANLN ALYREF FBXO5 PRSS8 FAM171A1 JUP GNAI3 KLK7 MAP7D2 MCUR1 CDCA4 UQCC6 ZNF250 RAD21 CDK1 NECTIN3 MFN1 ZNF16 SAC3D1 SACK1D ZGPAT CENPK RUVBL1 BEND3 SSB MYBL2 BBLN CENPU SRD5A1 MRPL11 BTG3 KLK5 SMAD6 NDUFB9 UQCC3 PSAT1 H2AC6 DPP3 MAD2L1 AIF1L CLPTM1L UHRF1 GGCT RB1CC1 ENDOG SHMT2 GINS2 THEMIS2 CMTM7 DDX49 ACOT8 KLHL24 TPX2 CTHRC1 RALA PEA15 NMU KIF11 SCGB1D2 NUDT1 SLC5A3 CHSY1 PPP1R14B CYC1 LMNB1 RGS1 ESM1 SLC38A1 MCM5 MRPS21 WNT7A NEIL3 S100A13 APOA1 H1-2 KRT23 KRT14 SINHCAF RTKN SDHAF3 PPIF BAK1 UGT8 NHP2 CP CAPG CMTM8 MTX1 DSCC1 PIGX HAPLN3 HSPE1 ZNF257 ACP1 TMEM147 PARPBP DHRS13 NEU1 USP18 ALDH3B2 DDIAS FGF18 LYPLA1 JADE3 TMEM79 GRHL2 EHF TRUB2 TOPBP1 MPHOSPH10 CHODL DBF4 KIF20B EPCAM TMEM69 MUC20 UNC5A PLS1 NUF2 ISG15 KIF18A PIPOX ZNF492 CTPS1 GPX1 OXLD1 SMN1 ARHGAP11A SYNM TMPRSS3 TMC4 PCBD1 KRT7 TEDC2 AGO2 ZSCAN16 POLR2H ZNF738 CENPF FAM90A1 SCGB2A1 SNRPB MIS18A NPM3 GCSH NET1 ITGB8 SORL1 GCDH CFAP20DC USP39 RFC4 MISO1 RASSF10 H2AC25 SUSD4 GTF2IRD1 KIF18B XPO5 MTF2 ZNF512B SPATA17 YDJC NCAPH NADK2 GID8 ZNF165 HELLS GNGT1 TPRKB SOX17 SOX9 FDPS STON2 C21orf91 LARGE2 SORT1 SMIM22 DDX21 ELOC MSH2 GNPNAT1 FOLR1 DEPTOR SLC1A3 COL23A1 RUSC1 RBM10 BZW2 SLC33A2 LGR6 MND1 RIPK4 H2BC5 JPT1 MTHFD1 JUN HMMR GJB1 GPD2 BUD23 MCM10 CSE1L GARIN5A YWHAG ZHX1-C8orf76 PRSS21 ATP5F1E FARSA PLAG1 XKR4 SLC44A4 CMC2 BACE2 TK1 BCAP31 PYCR1 SLC27A3 TAF4B COL4A2 SLC7A5 VPS72 GTPBP3 NAA10 ARHGAP11B EIF4G1 COX5B TRIT1 DCDC2 FZD5 CENPA MACC1 ZNHIT1 ZNF239 SUV39H1 RAB25 SARS2 RYR1 CDCA3 MPP7 CPSF3 TUBA4A PNPT1 SLC5A6 SLC12A7 S100A14 RNASEH2A NDUFB11 MARVELD3 GPI MAGOHB SORD NETO2 VSIG10 RAB5IF GLDC TPD52L2 MREG CKS1B HMGB3 SLC5A1 ORC4 TRIM59 SELENOI MGME1 PDCD10 BYSL TNNT1 RNFT2 TMEM45B RCN2 CWC22 LAMC1 BABAM1 DGAT1 PDP1 SLC39A1 CHMP4C RECQL4 PFDN2 GRHL1 DBN1 RBCK1 MSANTD3-TMEFF1 ANKRD65 LACTB2 MRPS15 PXDN SLC25A10 PGP ECI1 GPRC5B HILPDA SKP2 FLAD1 ENY2 CLEC5A BUB1B MRPL37 SLC6A8 RAD54B SHCBP1 NUDT15 TATDN1 CDC25A NTHL1 DKC1 TM7SF2 COXFA4L3 HENMT1 CEMIP PDHA1 MECOM TMTC4 NDUFS3 NOP58 LIPG KRT8 KIF1A PALM3 CDC45 MCAM FZD10 TRAPPC3 MKI67 CORO2A UNG TUBA4B PPA1 NCAPD2 NPTX2 DEPDC1B LYAR ATP5PF EIF6 CCDC88C IRAK1 TMEM185B ADA BHLHE41 H2BC12 HJURP RCAN3 CEBPG HOMER2 CCNB1 CDCA8 NDUFV1 MAP7D1 TTF2 RFC3 CMTM6 LRPPRC E2F8 MTHFD2 KLK8 GPSM2 LTBP1 GORASP2 CKS2 SIX4 NXT2 EMG1 EZH2 RITA1 MCM2 DNAJB11 YARS2 BST2 MAP4K1 FBLN2 CCNE1 INPPL1 TRPT1 YEATS2 LZTS3 SPATC1L TIMELESS TRIM28 H2BC12L PSMA7 CXXC5 FOXM1 PCCB BARD1 PUS7 LAPTM4B TTK NDUFA9 LY6K GTF2H4 XPOT PPP1R16A COL13A1 LPAR3 RALY NDUFS6 LYPD6B PCNA NUSAP1 LRRC32 NUP155 CDC20 MAD1L1 GNL2 PCDH7 FAM181A PBK GGH SCAND1 GAPDH WDR72 SEPHS1 NOTCH3 FOXA3 COL4A1 DTL TFAP2A ORC1 ALG3 TMEM38A PRKCD SLC25A5 ATP6V0B OIP5 TACC3 SNRPF MRPL42 INHBB DPM3 RBBP8 RRM2 SBK1 PUS1 FIBP BIRC5 GEN1 ETV4 RPL8 CPSF1 ROMO1 CBS MUC16 SLC39A7 PSMB5 ALDOA STIL SLC3A2 CD24 ZBTB42 GMEB2 SPNS1 CSNK2A1 CENPE CKB CHAC2 FJX1 CDH6 ZDHHC16 CCNB2 SMARCC1 NDUFS5 TRIM47 PRELID3B PRKX OXTR PCLAF ESPL1 ACOT7 SPC25 ZNF367 GOT1 SLC4A11 CRABP2 DCXR PSMD14 WFDC2 TRIM24 WDR43 VAX2 PPIH TYMS VTCN1 TIMCC TMPRSS4 NRTN AURKB RASGEF1A C7orf57 SMARCD2 CDC123 KIF2C TBC1D7 RGCC FEN1 SLC25A38 SLC25A39 LIMS3 PRAME SLC52A2 C5orf34 MTFR2 CCL28 SLIRP DHCR24 SPAG5 PKMYT1 PARP1 CENPM KIF14 IMP4 ITGB6 SST PRADC1 CDCA7 EXOSC4 ATIC CCNA1 GMNN ARHGEF19 HK2 CDC6 CDKN3 PTH2R FAM107A FAM32A DEPDC1 KAZN AURKA E2F7 H2BC21 ST6GALNAC1 PNP SLFN13 DPY30 SFMBT1 LRP8 DCAF13 MTARC1 HACD2 KLK6 RHEX UCP2 DNAJC9 CHD7 ASS1 RUMY1 NDUFA13 MCM6 UBE2C RNF114 ADRA2C ZWINT ETV6 ECHDC3 H2AC14 MRPL2 CD82 NDC1 MT1F SNRPD1 MAL SFN DLGAP5 ASL LGSN SCRIB CLDN10 CXCR4 BRIP1 ATAD2 DYNC2I2 QPRT KCNH2 TPD52 NSD2 NCBP2 ATP6V0E2 PRIMA1 MRPS26 COMMD2 PTTG1 BUB1 KNL1 PROM2 SDC1 TPM4 DPY19L4 PDIA4 GOLT1B NOX4 EYA2 CAMTA1 MX2 KLHL26 HDGF THEM6 VRK1 STX6 B4GALT5 LYSET PAFAH1B3 LPCAT1 TPI1 C8orf76 DDR1 COX5A FOXQ1 SPON1 GPR27 KIF15 CCNA2 SRD5A3 COX6C AP1M2 C8orf82 TIGD1 MRPL15 VEGFA ATP5MJ
